Source: Rummagene, which extracts columns of genes from supplementary tables. Genes are given as human symbols even where the study used another organism, and not in the table's order.

Genes (396): GFUS, LMOD3, NINJ1, YIF1B, SYTL2, GASK1B, MMP7, MALL, NDRG2, CCNE1, RASA1, SACK1H, COG3, NEDD4, NRIP3, MRPL12, SPG21, MESP1, ETS1, SPRYD3, B9D2, PDE7A, POLQ, SNAI2, LPA, MRPL46, INPP5J, ZNF669, KRT15, PPM1F, SBK1, CDC42EP1, QPRT, RAX2, HES2, DAPK1, KLK6, YY1AP1, EPHX3, CAPN13, RAPH1, GOSR2, EXOSC5, FARSA, CD163L1, FAM3C, ST6GALNAC4, CMTM7, AR, SUSD3, TBX19, MARVELD3, TNFSF15, DDX60L, ITGAV, OTUB2, ACSS1, CCDC71, EBF4, DPP3, GAA, SLC40A1, PAXIP1, NHS, QRFPR, UBR5, MTMR9, NUP155, LRRC10B, ZAP70, ZNF586, PLAUR, ZNF705D, COL6A2, IFI27L2, COL4A5, ANKRD30A, MYLIP, FILIP1L, DNTTIP1, PSD4, S1PR3, SEH1L, SENP5, ALDH1B1, TCEAL9, TFCP2L1, RHOBTB3, ARMC10, CEACAM1, TPGS2, TPM2, TDP1, PLEKHG1, SH3BP2, PAPLN, ELOVL5, COL22A1, TSHZ2, CTNNAL1, ZNF682, CEND1, CTNNA1, HELZ, BAK1, FAHD1, CAMK2B, ALDH1A3, DENND4C, M6PR, COL4A6, RASL11B, CCDC127, KLK10, MVB12B, INTS9, KRT19, RSPH3, CFAP74, FBXW2, ACOT9, BCR, IGFBP2, MBTD1, NUP210, NOS1AP, MFSD6, TMEM26, TSPO, PDCD2, VSIG2, PDX1, CFAP69, ANXA1, KRT6B, CHRNA5, MAPT, SPP1, EAF2, ITGB2, ALOX5, ASB6, HPS6, TNFRSF11B, HEATR1, MARCKSL1, ZPR1, GDE1, CTSV, ACTA2, KITLG, P3H2, MEX3D, SPN, PTHLH, BMP4, DAG1, C19orf38, CYGB, IGLL1, TP53INP1, KLHL2, BIK, MYH14, LPAR2, IGFBP3, AP1B1, CSNK1D, CETN1, CHD3, TPM1, CHRD, KLRB1, SLC19A3, GNRH1, TCAF2, RHBDL2, MYLK, BMERB1, ARHGEF10, SGPL1, PTS, STRA6, ZNF213, EGFLAM, PPP1R18, OIP5, CYB5R2, CHL1, UGCG, HSD17B10, PTPN13, TUBB6, TOX3, GNA12, AMPH, ADD3, WRAP53, MAPKAPK3, TNFRSF6B, DDX54, B4GALT7, ALDOC, ST6GALNAC5, LAMA5, ECE2, SRC, CD99, NAGPA, PIGX, ZNF618, TFAP2A, POLR3B, EFHD1, KLK7, PLAAT1, DRAXIN, MGAT3, CPE, REEP6, N4BP2L1, LPXN, ENPP5, HMGA1, RPRM, B3GNT5, KIF1B, CCNQ, GPR3, OSBPL10, DBNL, AFF3, CUX1, CLDN14, GNS, NOXO1, LMCD1, KLHL28, RNPEP, TLE5, SHROOM4, DUSP10, DAZAP2, MAL2, TMEM33, PARL, NAXE, CARMIL3, SOX10, PPP1R14C, RRS1, RAB24, POLR2M, DGKD, KRT81, TAT, MYBPC1, IL1B, TBC1D9, SIGMAR1, ADORA2B, HNRNPR, NPTX2, C6orf15, ARMCX1, HYKK, BCL7B, IQCN, GPN3, SH2D3A, TFAP2B, LIPM, HACD3, DYNC2I2, ESR1, TUBA1C, ALCAM, PYM1, ENPP1, CLK1, PHLDB2, PTGES2, XRN1, FAM169A, ANPEP, MAOA, ATOSB, ASB8, TNFRSF4, SLC7A2, LMX1B, GYPC, APEX2, PGBD5, GIMAP8, MR1, MIEN1, SUSD1, PFKFB4, ZFHX3, RAB5C, OPTN, LRRC75B, COMMD5, LRRN3, JHY, PTPRE, TMTC4, MYO3B, TMEM185B, AMMECR1L, LIMA1, ITPA, MYOG, STX11, VPS25, GJB2, ATL1, CCDC106, CLCF1, FAM234B, INF2, ENO3, C1QTNF1, CYB561D2, PPARG, DNAJC12, SOX18, LEO1, SOD2, BCL11A, FCER1A, KRT7, FGF9, CEP95, DIO2, AP3B1, CTSC, UPF3B, LRFN4, SLC39A6, FES, DST, PARP9, C12orf76, RERE, RET, C17orf58, CD79B, MAP3K1, CDC42EP2, COX7A1, CAVIN3, SSTR2, TCIM, TBX3, ABRAXAS1, TFPI, CYP4B1, TDRD1, ZNF503, KCNN4, DCTN1, TMEM147, COMT, RHBDF2, COL6A1, KCNS1, AGR2, PIGK, CCBE1, ZNF493, GRP, TMX2, MIA, CD151, ASB7, BRSK1, MARS2, BLOC1S6, WFDC2, MYBL1, SPDEF, WNK4, HECTD3, EVL, GJA4, CXCL5, UNC119, GHR, FAM171A2, BEX1, KLK5, RUNX3, SDR16C5, BLTP2
Column: bcr3334-S13.XLSX-Sheet1-Unnamed_1
Caption: mammoplasty samples and obtained gene expression profiles of these cells (Additional files 12 and **13**)  Additional file 13Dataset for microarray centroids of purified human luminal progenitor cells  Click here for file

Genes (1215): RFC4, CAMSAP3, LAMA1, JPH1, FCSK, METTL5, PMP22, RND1, CCDC92, ANKMY1, PAK1, TSPAN5, OVOL2, FXYD6, AMHR2, DCDC2, PENK, FRZB, ACSL3, CHD7, PLEKHO1, MB21D2, PSTPIP2, DCHS1, F11R, TMPRSS2, GIPC1, TRAM2, NIBAN1, TUBB6, MSC, CAPN13, SFN, MTX2, FAAH2, TIMP2, LMCD1, HSD11B1, PGRMC2, DUSP28, DSC2, SLC44A4, GPRC5A, CX3CL1, ZNF385D, ARHGAP19, KRT14, COL6A2, FGGY, LRATD2, LMTK3, NKD2, CDH11, CITED4, TLE2, ZSCAN2, ENPP2, GOLM1, MYO18A, COL5A1, ITGA10, NUPR1, CNKSR3, COXFA4L3, PTPN1, HDGFL3, P2RX4, PTPRT, PARP1, CFAP68, TMEM178A, VSIG2, CSPG4, CSF3R, SH2B3, RMDN3, MTHFD2, PLCG2, TMTC4, CELSR2, AKAP12, INPP4B, MYLK, SLC4A11, OXLD1, GAS1, ATOSA, AEBP1, FHDC1, APPL2, PKIG, CIB1, FNDC4, GLRX, SH3BP4, SEZ6L2, TMEM44, A4GALT, NHSL3, LUZP1, BORCS5, CD151, COBLL1, PLEKHA6, KIT, PKP4, SRPX2, MYO6, MGLL, CLDN7, TMEM158, GRP, FOXA1, CHCHD10, ATRN, NOTCH4, C14orf132, SACK1H, MAP7, FEZ1, SORBS2, GNG7, MDK, CXCL5, GPR37L1, GALNT11, RPS27L, FSCN1, SLPI, GMDS, ACVRL1, ZDHHC7, ECM2, SH3PXD2B, ASTN2, AMPH, TLNRD1, GPNMB, TNK2, PHF11, CREB3L2, LSR, RAB11A, BICDL2, ITPR1, SH3KBP1, FLNB, NGF, TMEM138, SYT7, NET1, TMEM45B, MAP3K1, PGM1, FAM174B, SPRY2, COL8A2, RAB3IP, MRPS18B, ARFGEF1, CAPRIN2, JAM3, CLIC2, DLK1, COL1A2, GSTO1, TCEAL4, TRO, FMNL3, ATXN7L2, SAMD5, INPP5J, NFIB, RAB24, CYP24A1, PTPN3, HTR2A, MFSD6, SAA4, DSG2, CILP, POGLUT3, GLIPR1, SYBU, IRX3, RARRES1, MYO5C, MYH10, NR2F1, PPARG, RCAN1, PPP1R3C, TNFSF10, CYP26A1, MOCS1, HAPLN3, NCEH1, SPRY1, MALL, COL17A1, DYNLRB2, TFAP2C, BBOX1, FNBP1L, CARD10, RIPK4, PROCR, RBPMS2, CTSL, SYNGR2, ACSL4, ENTREP1, WIPF1, CCDC9B, PLCH2, FOXF2, PFKM, GPR160, HAS3, LHFPL6, SHC1, ESPN, NPAS1, COLEC12, JUP, RAP1GAP2, FST, LYPD6B, CTHRC1, ZC3H12C, SLC20A1, CSGALNACT1, NTF3, RIPK3, DERA, ZNF165, IGFBP6, DRAM1, FGR, TTF2, TRIM2, SORCS1, DYNLT3, SINHCAF, PLXDC2, CEACAM1, ATP5MC2, SRC, ETFB, TIMP3, GLIPR2, PODXL, ACTG2, TPST2, KDM2B, PKD2, HDHD3, ABCA4, SPARC, HES2, IL32, DENND11, ACSL5, LRP1, BHLHE22, DBNDD2, MATN2, RPS18, KRT15, PAFAH2, FAM222A, TMEM125, COL5A2, RASSF9, SFRP4, PTPA, MN1, CD99, GPC1, TMEM62, USP3, FNBP1, UBTD2, ACSL1, SRM, CTSV, SERPINF2, RPS9, SLCO3A1, CLMP, COL15A1, ITGA5, ZNF69, RYR1, TPRA1, HACD3, PPP2R5C, CNN1, CD46, NACAD, CPNE8, TBX15, IL27RA, RPL22, CZIB, LMBRD1, SLIT3, STAP2, SERPINB3, CLIP3, TWIST2, CHST7, SLC38A1, LRRC75B, UAP1, ITGB4, LRBA, CCND3, FHL3, TMC4, ANXA3, HOOK2, APBB1IP, DDR1, MTOR, AZGP1, LAMA4, ARHGAP25, TMEM256, GTPBP3, JAG1, BCAS4, SCUBE2, SLC39A14, SGK1, TP63, SMIM14, DGKD, KCNJ2, TDRD7, SNAI2, ATP1B1, SLC5A6, LIMK2, CFH, SRPX, SPINT1, OLFML2B, TPM1, YPEL2, TFPI, SACK1B, P3H1, ANO1, HGF, SLC7A2, TPD52L1, BMPER, SQOR, LTA4H, MGST2, SAR1B, PARP4, LIN7A, CPVL, ITGB1, TRAFD1, SYT17, HIBCH, ZNF680, TRIM33, RDH10, TSHZ3, TBC1D9, SLC25A29, HEBP2, ETV6, RGL1, NR4A2, NDUFA7, ABL1, SUSD1, SERPINB4, FBP1, COL6A3, PXDN, PLTP, CFAP410, BCL11A, PPP1R14C, DNAJB5, PPM1F, PLEKHS1, MFGE8, MS4A7, WLS, DFFA, CCL20, RELN, NFKBIZ, CERS2, RGMA, LIMCH1, EMP1, MEIS2, SERPINB7, STK39, KIF12, AP1G2, ASS1, CTNNA1, ITGB5, LYN, DENND2D, ANKRD49, WWP1, GFRA2, TCIRG1, SERPINB5, ZMYND15, GRB14, SLFN11, IRX4, SCG5, LAD1, TAPBP, CRISPLD2, IGDCC4, TMEM237, PRR15L, ACTN1, PIGR, HGD, DRAXIN, TNFRSF1B, TGFB3, AR, C5orf46, GUCY1A1, ACKR3, APOE, SLC18B1, SLC35F3, LBH, TOM1L2, RNF145, SLC11A2, FYN, MLPH, CDH3, GYPC, FYCO1, S100A13, ARHGAP12, FANK1, BAIAP2L1, HMGN1, CREG1, ZEB2, GNE, ARHGAP24, LAMB1, JAM2, NEO1, GSTO2, PIK3R1, LYPLAL1, PLEKHG3, FBLN1, OAF, CST3, CPED1, SOBP, TBX2, DSC3, TMSB4X, COL1A1, KRABD3, LRRC32, SYK, DDR2, DNALI1, NHERF1, YBX3, PRPSAP2, FLOT2, TPM2, TCF7, SLC27A1, ATG4A, SH3PXD2A, RGCC, COL3A1, ACTA2, BMP6, VASN, PTGER4, EFHC1, PLK2, LPAR1, RAB3IL1, ABHD17C, RAB25, ADAMTS1, SEMA6A, PCOLCE, PDPN, PRICKLE2, MYL9, CDS1, KCNMB1, SH2D5, JAG2, PLD3, ATP9A, DPYSL3, PRKCZ, CLDN8, VAMP8, IL18R1, MIMS2, NGFR, NTN4, TCEAL7, ABI3BP, DKK3, KRT7, TOX3, RPL7, ARRB1, KRT5, MFAP5, NFIX, HOMER2, CCND2, CXCL16, CDC50B, DST, KRT6B, ADORA1, BMF, FOXQ1, C1orf54, ECT2, ZNF626, IL20RA, MYH11, NEXN, DSE, RCBTB2, TMOD1, PDZK1IP1, LTBP4, TNS4, CLEC2B, ARHGDIB, BGN, PROS1, ADA, FBLN7, EIF2AK1, CNOT11, EIF1B, FZD7, SPOCK1, OPN3, MIS18BP1, FBXO32, CLDN3, CSRP2, TWIST1, PLXNB1, KLHL5, DIMT1, RGS5, BTG1, SPATA13, MGME1, TBC1D2, PPA2, ENPP1, ITPRIP, CDH1, REPIN1, EIF3L, COL22A1, ABTB3, ATL2, RGS10, CXADR, RUBCNL, DBNDD1, TAGLN, TNFRSF14, IL1R1, PGGHG, TMEM132A, ISM1, DHX32, OLFML2A, TOP6BL, MRPS10, CASP3, FAM234B, ICA1, KDM6B, BID, SLC25A37, B2M, RPL34, CMTM4, LDOC1, KLHL13, GABRP, C17orf58, ECHDC3, MT1G, COL6A1, MLLT11, SVEP1, TJP3, P4HTM, GLTP, PHKB, COL18A1, ZNF217, CYP4F11, SERPINH1, KCNK5, SLC2A3, CEP43, STRADB, SHROOM3, SDC4, GUCD1, RNF39, RHBDF1, PICK1, EPHA1, HTRA1, DAB2, AGRN, STEAP3, SORBS1, MRPS33, GCNT2, RTKN, METRNL, CILK1, VIM, TMEM144, GOLGA5, ACTN4, CAV1, AACS, STC2, RPS5, S100A8, THBS2, ARK2C, MUC1, NCOA7, INPP1, SERINC2, SGSM2, IGFBP7, LMO2, ALDH1A2, SMPDL3B, CDAN1, TNFAIP2, AGPAT4, PAMR1, PERP, MBNL1, NINJ1, TCF4, LMO4, RAB11FIP1, S100A9, LCN2, PTPN13, CTSK, AMOT, QDPR, NDRG2, TICAM2, FXYD1, ANKRD35, CTSC, PRDM8, EZR, MAL2, GSPT1, COL14A1, C1QTNF1, RASSF7, BUB3, LUM, PGM3, COL5A3, RPS15A, SMAD3, FMO5, PLS3, LAMP1, PRSS8, RELCH, IRF6, MICAL2, STXBP2, ERBB3, C1orf115, CALD1, PIGK, PRRX1, TMBIM6, MSX1, EBF1, COL9A2, SBK1, FBXO2, STOX2, PTGDS, NSMCE1, MARVELD3, ITM2A, MAOB, KLHL42, FHL1, NRIP3, BMERB1, FAM89A, TMEM47, TNIP3, SH3RF2, BPGM, RXRA, MEGF9, PXN, PDGFRA, GCLM, PI16, ADGRG1, A2M, RBM47, ANKRD50, CMPK1, FAM110B, VSNL1, SFRP2, CA2, TFAP2A, GLUD1, HERC4, TUFT1, CDCP1, ZNF33B, HSPB1, TMEM106C, COL4A2, SGPP2, KRT80, C14orf93, FILIP1L, ST14, MYOF, AXL, YPEL1, KRT19, EFNA1, GALNT10, LYPD6, ALCAM, FSIP1, LAMC1, TXNRD2, PODN, EPB41L3, CPXM1, ZMAT3, PLPP1, DYNLT1, SPG11, STARD13, CLSTN1, EFEMP2, WNT2, IRS1, SLC25A39, IL4R, PRDM1, ELF5, NME3, SLC2A9, NRP1, ANKRD6, CPZ, RHOBTB3, TGFBR3, TRPM4, ZDHHC9, TPST1, NR2F2, PDGFRB, HOXA4, TMEM140, UNG, DLK2, COL4A5, MSRB3, GPX2, F2R, PPIP5K1, ZNF839, PAFAH1B3, BAMBI, PCCA, MEDAG, PRRG2, GREM1, POLB, NSF, DACT3, ERBB2, DNTTIP1, LGALS9B, PROM2, HSPA12A, PCDH18, SVIL, CYP26B1, ARHGEF5, VCAN, HCAR1, NEDD4L, GPX3, CHDH, RGS2, SYNE4, GJA1, PATJ, LARGE1, CROT, CRACR2B, PHACTR4, ZNF827, UFC1, ATP6AP1, CCDC6, CFD, CNRIP1, CALM2, EGFL6, GLIS3, KRT16, EEF1B2, COG2, MFAP4, LAMB3, ABCC3, MTCH1, KLF4, SREBF1, SPDEF, UGCG, ATP2A2, KCTD14, EGR2, SNTB2, DCN, NR2E3, IFI16, SMOX, GBP2, BATF, SOX10, DLC1, SMPDL3A, ARHGEF3, PDGFA, PHLDB1, MPC1, COL23A1, SEC11A, CENPP, NUDT11, ECHDC2, NELL2, DNAJC12, PRELID1, RRAGD, NHLRC2, EFHD1, DENND2A, WWC1, TMC5, NRCAM, LHFPL2, ARFGEF3, CGN, CD200, SPINT2, PPM1H, DPT, EFNB2, MYB, KDSR, PGM2, SNORC, CNDP2, LCMT1, CSRP1, PRRX2, MBTPS1, DSG3, JUND, NCALD, SIRPA, PTPRF, MME, GPT2, DEGS1, DDAH2, IRX2, BAIAP2, ITGA3, IFNLR1, CACNA1C, SERPINE1, TENT5A, OCRL, GNS, IL13RA2, SYTL4, GFPT2, ERO1A, COPG2, GALNT16, MYH9, CLDN11, TMEM14C, INTS10, EDNRB, ZNF219, OCIAD2, KRT8, MPZL2, TNFAIP1, ATP6V1B2, SERPING1, TMEM156, SFRP1, HNMT, NFKBIA, RALGDS, GABRE, EYA2, CMIP, SYDE1, IFT88, SLC34A2, PLCL2, CYYR1, PCSK5, ABRACL, MARCKSL1, GJB2, IRX5, BDKRB1, COL4A6, LAMA3, TFAP2B, PRNP, KCTD15, B9D2, FAT1, ARHGAP44, DNAAF11, RCN3, CTPS2, EXOSC10, LAYN, SOX9, ARSD, LRIG1, ZCCHC24, PARP9, TMTC1, LGMN, ALOX5, AKT1, USP11, GRB7, EPCAM, PANX1, SLC43A3, EEIG1, FBLN2, AGAP1, C9orf152, COL12A1, SH2D4A, CDH13, CD276, EVA1C, IL17D, MYOM2, EMILIN1, PDGFRL, RECK, PAPPA, DSP, PPP1R14A, ECI1, TANK, ZNF532, LRRC1, GPC3, QSOX1, RPS6KA1, VWA5A, MAPK9, RAB8B, PTH1R, CXCL12, EDN1, IQCK, C1S, ACACA, CTDSPL, RAPH1, UQCC1, MET, SDR16C5, URI1, LURAP1L, CAPN5, UCP2, ELAPOR1, SOX7, ETS1, PPP1R13B, MRGPRX3, PLXNB2, TNF, GNAS, GNG11, ALDH1A3, MARVELD2, EGLN1, KLHL21, RPS27, RASSF2, ARAP3, GEM, TBX3, ELF3, EBF3, SCNN1A, IL1B, GFPT1, IL13RA1, CPQ, IL33R, SPARCL1, ATP8B2, RSPO3, HADH, BIK, IL15RA, BIN1, SLC35G2, GRAMD2A, DUSP10, TACC2, MMP23B, GCNT3, MMP2, OGN, SYTL2, EDNRA, EIF4G3, ECM1, ERN1, ANXA1, ADAM15, SCARF2, OSR1, RFTN1, MRPS15, FSTL1, MAPT, SERPINF1, COBL, PLAC9, ODC1, TMEM219, ZSCAN16, PDE4B, SLC37A4, TWSG1, CLN3, SMOC2, FHOD3, ETV5, ENPEP, ARC, CHI3L2, RAB38, SERPINE2, PHLDA1, ERMP1, OLFML3, TGFB1I1, HLX, CYB5A, PPP1R13L, ARHGEF16, MT1M, LAMA5, TC2N, MMP7, RPL10, IGSF9, NFASC, MT1F, MYL12B, HOXA5, PROM1, TSPAN3, CARHSP1, NOTCH3, MESP1, PDE9A, PON2, OXTR, RPS29, LGALS7B, RPL10A, TM4SF1, CMTM7, SEMA4B, PIGP, TSHZ2, RAB17, HID1, NUP210, CIAO2A, CHMP1B, CTXN1, ADGRA2, VAV3, TSC22D1, TGM2, SRL, PGM2L1, SLC12A2, CERS6, TRIM29, RERE, GAS6, SLC39A8, EFS, CHKA, AKR7A3, NECTIN2, ITGAV, TMEM119, CCL28, TCIM, H3-3B, SPHK1, GPC4, LAMC2, MAPK13, RHBDF2, SUSD3, SLIT2, LYPD3, SAA1, MID1, ID2, WNK4, ST8SIA2, ESD, TNFAIP6, LIMS2, PLPP2, DMKN, KYNU, FAM110A, CA8, DRC9, TAC1, EML4, AFF3, JPH2, DPY30, FBLN5, GCNA, COL4A1, MS4A14, SASH1, GAA, RORA, ALDH4A1, PGR, PDLIM3, CHST3, XBP1, CRYAB, ACAT2, FOXC1, TACSTD2
Column: bcr3334-S12.XLSX-Human_populations_-_Centroids-Unnamed_1
Caption: to 11 mammoplasty samples and obtained gene expression profiles of these cells (Additional files **12**)  Additional file 12Dataset for microarray centroids of purified human mammary cell populations  Click here for file

Paper: PMC4053112
